Paper: PMC12005738
Source: Rummagene, which extracts columns of genes from supplementary tables. Genes are given as human symbols even where the study used another organism, and not in the table's order.

Column: ADVS-12-2413882-s002.xlsx-Table_S3-Table_S3_List_of_primer_sequences_for_qPCR
Genes (22): GSTO1 WNT7B ACSL4 KRT18 KRT5 LRP6 KRT8 CDH1 SLC7A11 GPX4 ZEB1 KRT14 GSTP1 KRT19 ZEB2 FTL DHODH GPX1 SNAI1 WNT7A TCF4 FTH1

Column: ADVS-12-2413882-s002.xlsx-Table_S5-Unnamed_1
Genes (280): SIRT3 SOX2 YY1AP1 ELOVL5 FTH1 IDO1 ESR1 ACSL4 PHKG2 NTN1 TBK1 C8orf76 MAPK3 ACSF2 APP ACADSB ATG16L1 PRDX2 TUG1 BRD7 FTHL17 GRN MAPK8 ECH1 OTUB1 JUND NOS2 SLC7A11 AGPS ENO3 CA9 NOX1 PML GMFB SMAD7 TLR4 CDC27 IFNA6 SLC39A14 CAV1 SLC47A1 SUV39H1 EIF4E POU2F2 TP63 SQSTM1 IFNA13 HMOX1 SIRT6 TBX1 USF2 DCAF7 SPATA2 PRKCA TP53 MAP3K11 FBXO31 FABP4 IFNA2 LAMTOR5 MYB TTPA AQP8 LRRK2 PARP12 IDH1 PEX14 ACSL3 BCAT1 DUOX2 ANGPTL4 PRKAA2 PEX6 SIRT1 SNX4 AOC1 BCAT2 EPAS1 PTEN SDHA GSK3B BRD4 PPARG IGF2BP3 RARRES2 DPP4 EIF2AK2 PPP1R13L SIRT7 PDIA2 SP1 H3C8 MAPK9 TULP1 PARP15 SLC38A1 SREBF1 RB1CC1 ATG3 ELAVL1 AGPAT3 PEBP1 SLC39A7 FUNDC1 AR CP ID1 EGLN2 MDM4 ALOX15 TRIM7 MAPK14 DKK1 MCU VDAC2 OSBPL9 PER2 ARMC5 TRPM2 SCP2 METTL3 PCSK9 TNF PER1 CARM1 SLC25A11 ENO1 HERPUD1 KRT18 IL6 PIK3CA METTL14 FOXO4 PARP10 PANX2 YTHDC2 NRAS NCOA4 CCDC6 PEX3 CDCA3 EMC2 FADS2 DPEP1 ICA1 FAR1 MEN1 HILPDA LYRM1 TFRC MTDH NR1D1 PEX12 APOE MXRA8 HMGCL EHMT2 USP7 RRM1 TRPM7 KLHDC3 IL23A CFL1 EPHA2 TMEM164 FGF21 PHF21A PARP3 TFAP2A NFE2L2 CYP4F8 POR PRKAA1 COMMD10 NUPR1 ADAMTS13 ACVR1B ENPP2 CIRBP FTMT GALNT14 BECN1 SNX5 SLC1A5 PCDHB14 NUP62 PGRMC1 GPX7 SSBP1 KLF15 TERT NT5DC2 PSEN2 PEX2 BAX AEBP2 SMG9 PTPMT1 ATG5 FBXW7 SLC11A2 TYRO3 CLTRN GPX4 SND1 TRIB2 EGFR HDLBP H3C6 MLST8 CGAS SAT1 MLLT1 PCBP1 AXL TFAP2C TF YY2 APOC1 MT1G CARS1 GSTM1 TRIM59 H3C15 G6PD ERN1 MAP1LC3A GLRX5 ATF4 BACH1 SQOR CREB3 SDHB HSP90AA1 DLD SEC24B CHMP6 DNAJB6 IFNA17 STK11 MUC1 GABARAPL2 NUAK2 VAMP2 PRKCG CS AQP4 ADORA1 HSPB1 BEX1 PROK2 ATM AKR1C1 ULK1 ABCC1 BNC1 FUNDC2 H3C4 CASP3 WIPI1 TIMM9 IL9 NR1D2 MAZ TSC1 MMD COQ10A EGR1 RRM2 PAQR3 TRIM26 CNR1 H3C10 YAP1 SRSF9 BRPF1 HMGB1 ADIPOQ CHP1 FOXO3
